Paper: PMC6002587
Source: Rummagene, which extracts columns of genes from supplementary tables. Genes are given as human symbols even where the study used another organism, and not in the table's order.

Column: main.nxml--Genes
Caption: (CFHR2), immunoglobulin lambda-like polypeptide 1 protein (IGLL1), and transmembrane channel-like gene family 8 (TMC8) (**Table 1**)  Mutations detected in the immune-related genes using next generation sequencing and the resulting phenotypesPIK3CDCARD9CFHR2IGLL1TMC8
Genes (5): TMC8, CFHR2, PIK3CD, IGLL1, CARD9

Column: mmc1.docx-0-ACP5
Genes (33): BLNK, CARD14, APOL1, C3, C2, AP3B1, C1QC, C4A, ACTB, CASP10, CARD9, C8B, ADA, ADAR, CARD11, BTK, AK2, C6, C1R, AIRE, C4B, C1QB, C1S, CASP8, C7, AICDA, C8A, C8G, C5, ATM, C1QA, BLM, C9

Column: mmc1.docx-0-CD19
Genes (33): CFHR4, CD3D, CFHR2, CFHR3, CD247, CD81, CD40, CD79A, CXCR4, CEBPE, CFHR1, CD40LG, CHD7, CD46, CIITA, CD3G, CD27, CSF2RA, CFH, CFD, CTSC, CD59, CD8A, CORO1A, CD79B, COLEC11, CFP, CD3E, CR2, CLEC7A, CFHR5, CFI, CFB

Column: mmc1.docx-0-CYBA
Genes (33): IKZF1, FOXN1, IL12RB1, IL10, IL10RB, DOCK8, FERMT3, FASLG, IKBKB, DKC1, IGLL1, ELANE, HAX1, IKBKG, FCN3, CYBB, IL12B, IFNGR1, IL17RA, GATA2, FADD, DNMT3B, IFNGR2, ICOS, FPR1, IFNG, G6PC3, FAS, DCLRE1C, IL17F, FOXP3, IL10RA, GFI1

Column: mmc1.docx-0-IL1RN
Genes (33): LIG4, MTHFD1, MCM4, MEFV, LPIN2, KRAS, MAGT1, IL6, IL36RN, IRF8, IL21R, IRAK4, NCF1, ISG15, JAK3, LAMTOR2, IL2RA, IL2RG, MALT1, ITGB2, MASP2, LCK, ITCH, MRE11, ITK, MVK, NBN, MYD88, MS4A1, LYST, IL7R, LRBA, MASP1

Column: mmc1.docx-0-NCF2
Genes (33): PNP, NRAS, PRKCD, PLCG2, RFXAP, NFKBIA, PMS2, RAC2, PTPRC, NHP2, NLRP12, NLRP3, PSTPIP1, RNASEH2B, PRKDC, NOP10, RNASEH2A, NCF4, PSMB8, PIK3CD, RFX5, RHOH, RAB27A, NOD2, RBCK1, NFKB2, ORAI1, POLE, RAG1, RAG2, RFXANK, PIK3R1, PRF1

Column: mmc1.docx-0-RNASEH2C
Genes (32): STX11, SLC46A1, RNF168, SMARCAL1, TERT, TBX1, RPSA, SPINK5, SEMA3E, SLC35C1, STAT2, STK4, RTEL1, STAT5B, SLC37A4, STAT1, STIM1, SLC29A3, TCF3, SERPING1, SBDS, SH3BP2, TAPBP, STAT3, TAP1, TBK1, STXBP2, SAMHD1, SP110, TAP2, SH2D1A, TCN2

Column: mmc1.docx-0-THBD
Genes (27): UNC13D, TYK2, WAS, TICAM1, ZAP70, TRAF3IP2, TTC7A, ZBTB24, UNC93B1, TLR3, TRAF3, TINF2, USB1, XIAP, TMC6, TREX1, UNC119, TNFRSF13B, WIPF1, TNFRSF13C, TMC8, TNFRSF4, UNG, TNFSF12, TNFRSF1A, VPS45, VPS13B
